Paper: PMC6186969
Gene lists read by software from the paper's tables and supplementary files (Rummagene). Names were converted to human gene symbols, whatever the organism studied; row order is not kept.

Column: mmc2.docx-1-Unnamed_0
Caption: Supplementary material
Genes (6): BGLAP COL1A1 GAPDH RUNX2 SP7 SPP1
